Paper: PMC13605434
Gene lists read by software from the paper's tables and supplementary files (Rummagene). Names were converted to human gene symbols, whatever the organism studied; row order is not kept.

Column: v1.xml-Table_2-Gene
Genes (13): MT-ATP6, MT-ATP8, MT-CO1, MT-CO2, MT-CO3, MT-CYB, MT-ND1, MT-ND2, MT-ND3, MT-ND4, MT-ND4L, MT-ND5, MT-ND6
